Paper: PMC7806071
Source: Rummagene, which extracts columns of genes from supplementary tables. Genes are given as human symbols even where the study used another organism, and not in the table's order.

Column: frobt-06-00116.nxml--Index
Caption: German, British, Serbian, and Greek. A summary of the SEWA database is given in **Table 1**  SEWA corpus: Quantity of conversations and subjects, as well as total duration given in minutes for each cultureC1C2C3C4C5C6Sum
Genes (5): C2, C3, C4A, C5, C6
